Paper: PMC9575218
Gene lists read by software from the paper's tables and supplementary files (Rummagene). Names were converted to human gene symbols, whatever the organism studied; row order is not kept.

Column: 12957_2022_Article_2797.nxml--Mutated_gene_and_impact_on_protein_sequence
Genes (12): PTEN, EZH2, LRP1B, ERCC5, ASXL1, KRAS, FGF3, TP53, PIK3CA, TSHR, APC, FBXW7
